Paper: PMC10987653
Gene lists read by software from the paper's tables and supplementary files (Rummagene). Names were converted to human gene symbols, whatever the organism studied; row order is not kept.

Column: 41598_2024_56837_MOESM2_ESM.xlsx-Sheet2-Unnamed_3
Genes (48): ABCA1, ABCA7, ANKH, APH1B, APP, BCKDK, BLNK, CASS4, CD2AP, CLU, CR1, CTSB, CTSH, DOC2A, FERMT2, GRN, HS3ST5, ICA1, IL34, INPP5D, JAZF1, MAF, MME, MYO15A, PLEKHA1, PRKD3, PTK2B, RASGEF1C, RBCK1, RHOH, SCIMP, SHARPIN, SIGLEC11, SLC24A4, SLC2A4RG, SNX1, SORL1, SPI1, SPPL2A, TMEM106B, TNIP1, TPCN1, TREM2, TSPAN14, UMAD1, UNC5CL, WDR12, WNT3
